Gene lists read by software from the paper's tables and supplementary files (Rummagene). Names were converted to human gene symbols, whatever the organism studied; row order is not kept.

Genes (25): USP53, TM7SF2, DTNA, RPL31, RPP25, CXADR, ARMCX2, MAP4K5, MAP3K2, CBX7, VNN1, ACVR1B, RNF150, SELP, HEBP2, CSNK2A2, GNAL, LUC7L2, PITPNA, DLEC1, PAPLN, SLC60A1, PCP4, PCDHGC4, FTH1
Column: v1.xml-Table_2a-Gene_ID

Paper: PMC6541388
